Paper: PMC4444225
Source: Rummagene, which extracts columns of genes from supplementary tables. Genes are given as human symbols even where the study used another organism, and not in the table's order.

Column: main.nxml--Dominant
Caption: primary cancer diagnosis and two provided a likely genetic diagnosis based on family history (**Table 3**)  WGS identifies potentially pathogenic LoF variants in cancer-associated genes in the non-BRCA cohortTP53APCFHMSH6MSH2ATMRAD50PALB2RAD51CFANCMERCC3FANCA
Genes (32): BMPR1A CDKN1A BRIP1 CREBBP CACNB2 BAP1 CDK4 BARD1 GPD1L HCN4 GEN1 EPCAM FH CDH1 EGFR CDC73 FLCN ENG GALNT12 CNBP GCH1 ACVRL1 CDKN2B CHEK2 ELAC2 CACNA1C ATM GREM1 CHEK1 DMPK ATR CDKN2A

Column: main.nxml--Dominant_cont
Genes (24): PRKAR1A HOXB13 KCNE3 NF1 PLN HOXB1 PDGFRA KCNE2 HTT KCNH1 MRE11 KDR MITF HMBS JAK2 HIP1 KCNE1 HIP1R MLH3 PALB2 KIT MET KCNJ2 NBN

Column: main.nxml--Recessive
Genes (24): GAA SLC37A4 PAH CPT2 CASQ2 LDLRAP1 PTS SERPINA1 COQ9 PCBD1 HFE HJV F5 QDPR BCHE SLC25A13 INPP5B SLC7A9 IDUA BLM CFTR COQ2 HAMP ATP7B

Column: main.nxml--Gene
Genes (12): ERCC3 APC TP53 PALB2 FH MSH2 RAD51C MSH6 ATM RAD50 FANCA FANCM
